Paper: PMC11263020
Source: Rummagene, which extracts columns of genes from supplementary tables. Genes are given as human symbols even where the study used another organism, and not in the table's order.

Column: fendo-15-1393250.nxml-Table_1-Gene
Genes (10): POMC SIM1 LEP MC4R BDNF NTRK2 TRIM28 LEPR IGF2 PCSK1
